Paper: PMC7728181
Gene lists read by software from the paper's tables and supplementary files (Rummagene). Names were converted to human gene symbols, whatever the organism studied; row order is not kept.

Column: pone.0241189.s003.docx-0-Supplementary_file_1_Overview_of_measured_antigens_1
Caption: Overview of measured antigens.(DOCX)  Click here for additional data file
Genes (48): ACTB, AEBP1, APOE, ASMTL, BGN, CALR, CCL5, CD22, CD80, CLU, CPSF6, CSF2RA, CXCL5, DDX21, DDX5, DNAJB1, EIF4H, ENO1, EOMES, FEN1, FGA, FGB, FN1, H2BC5, H4C1, HNRNPA1, HSPD1, IGF1, IGFBP6, LMNB1, MCM2, NONO, NPM1, PADI4, PDIA6, PTBP1, RBM39, RBMS1, SFPQ, SPP1, SRSF7, TNC, TNFRSF13C, TNFSF12, TNFSF13, TRA2B, TUBB, VIM

Column: pone.0241189.s003.docx-1-Supplementary_file_1_Overview_of_measured_antigens_continued_1
Caption: Overview of measured antigens.(DOCX)  Click here for additional data file
Genes (57): ACTB, AEBP1, ASMTL, C1QA, CALR, CCL2, CCL21, CD28, CD4, CD86, CHD4, CKAP4, CLU, CPSF6, DCTN1, DDX21, DDX5, DMTF1, DNAJB1, EIF4H, ENO1, EOMES, FEN1, FGB, FN1, H2BC5, H4C1, HSPD1, IFNA2, IFNAR1, IGF1, IGFBP6, IL17RA, IL1A, IL1B, IL2RG, IL6R, JAK3, LMNB1, MCM2, MLF2, MS4A1, NONO, NPM1, PADI4, PDIA6, PTBP1, RBM39, S100A8, SFPQ, SPP1, SRSF7, TNC, TNFSF13B, TRA2B, TUBB, VEGFB

Column: pone.0241189.s003.docx-2-Supplementary_file_1_Overview_of_measured_antigens_continued_1
Caption: Overview of measured antigens.(DOCX)  Click here for additional data file
Genes (57): ACAA1, ACAT2, ADAMTS13, AK2, ALAS1, CCDC32, CCL11, CCL14, CCL25, CCL7, CCL8, CXCL8, CXXC1, EBNA1BP2, EHBP1, ERP29, FSAF1, GSN, HNRNPAB, IFNL2, IFNL3, IL15, IL17A, IL18, IL21, IL22, IL23A, IL25, IL26, IL27, IL33, IL36A, IL36G, IL36RN, IL37, IL38, KIDINS220, KIF5A, MED8, MMP3, MPST, MRPL11, NOP56, NREP, OGT, PPP1R9B, RAB11FIP3, ROBO1, SCFD1, SIGIRR, SPEG, TNF, TNFRSF10B, UBXN11, UPF3B, WDR44, ZPR1

Column: pone.0241189.s003.docx-3-Supplementary_file_1_Overview_of_measured_antigens_continued_1
Caption: Overview of measured antigens.(DOCX)  Click here for additional data file
Genes (58): ATP5PD, BRMS1, CCDC51, CERS5, CLIP1, COL18A1, CRTAC1, CTAG1B, DAAM1, DENND4B, DHX34, DOCK6, DOT1L, DYNC2I2, FAM107A, FAM234A, GAREM1, GON4L, GRP, HCLS1, HDHD2, HIBCH, HSBP1, ISCU, KRT18, KRT7, LGALSL, LRPAP1, MIF, MMP2, MMP7, OSBP2, PARP8, PDZK1, PER1, PPIG, PPM1A, PPP1R15A, PRKCSH, PRUNE2, PYGB, RBM26, RDH16, RFFL, RPS28, RRM1, S100A9, SCAP, SEC23B, SGTA, SHF, SINHCAF, STMN2, TIMM10B, TRAF1, UBAC1, USE1, YES1

Column: pone.0241189.s003.docx-4-Supplementary_file_1_Overview_of_measured_antigens_continued_1
Caption: Overview of measured antigens.(DOCX)  Click here for additional data file
Genes (57): ARFIP2, ATP6V1A, BAG3, C1QB, C4B, C8G, CASP1, CASP10, CASP7, CCDC74A, COL3A1, COL4A5, CRTAP, CTSB, CXCL1, CXCL3, DHX15, ERN1, FAHD2B, FGF21, GLT8D1, IFI44, IFIH1, IFNA1, IFNA6, IFNGR2, IFT54, IL12B, IL2RA, IL33R, KLKB1, KRT19, KRT20, KRT8, LMNA, LSR, MAGED2, MAZ, MMP13, MMP17, MTA1, MUCL1, NAP1L4, PLD3, PSMD10, PTN, RBM28, RPL12, RPS6KA3, SMYD2, TNFRSF1B, TNFSF14, TPM1, TRAK2, VCF2, WDR55, ZFAND2B

Column: pone.0241189.s003.docx-5-Supplementary_file_1_Overview_of_measured_antigens_continued_1
Caption: Overview of measured antigens.(DOCX)  Click here for additional data file
Genes (58): ATXN7L3, C4A, C8B, CASP2, CASP5, CASP8, CCL4, CFB, CFHR3, CHI3L1, CHID1, CLCN2, COL4A2, CRYBG3, CTSD, CTSH, CTSL, CTSV, CTSW, CXCL2, EGR3, GAREM2, GNPTG, IFIT3, IFNA10, IFNA4, IL10, IL16, IL1R1, IL1RN, IL3, IL4R, IL6ST, IRAK4, IRF1, IRF4, ITIH1, KRT6A, KRT6B, LAG3, LCN2, LIAS, MMP28, NCBP3, OBSL1, OLFM2, OSTF1, PDCD6IP, PDGFA, PDGFB, PRAP1, TELO2, TIMP1, TLR2, TNFAIP1, TNFAIP3, TPP2, TRAF2

Column: pone.0241189.s003.docx-6-Supplementary_file_1_Overview_of_measured_antigens_continued_1
Caption: Overview of measured antigens.(DOCX)  Click here for additional data file
Genes (56): BGN, BST2, C1QBP, CCDC136, CDH3, CHD3, CHMP5, CHRD, CTSG, CTSK, DCAF6, DDX24, EIF4G2, ELANE, EMSY, FAM13A, FBH1, FBXO44, GBA1, GSPT2, H2AC18, H2BC21, H4C1, HARS1, HIP1, HOMER3, HSPE1, IFNW1, IGFBP2, KARS1, LMNA, LTF, MMP12, NAA35, NOVA2, NSRP1, PCSK1N, PHYHIP, PLVAP, POU3F3, RNF8, RO60, RPLP1, RPLP2, SNRPB, SNRPD3, SSX2, STMN4, SUMO3, TARS1, TOP1MT, TRAF3IP3, TTLL12, USP48, VCAM1, ZNF579

Column: pone.0241189.s003.docx-7-Supplementary_file_1_Overview_of_measured_antigens_continued_1
Caption: Overview of measured antigens.(DOCX)  Click here for additional data file
Genes (53): AARS1, APOA4, APOH, AQP4, BCAP31, BICD2, BTBD7, CENPC, CEP290, DBT, DLAT, DLST, EHD1, ENO1, EXOSC10, FAF1, FSCN1, HNRNPA1, HNRNPA2B1, HNRNPM, IL6, KDM6B, LYZ, MPO, MVP, MX1, NCF2, NONO, NPM1, NRBF2, PIGQ, PRTN3, RBMS1, RPLP0, SDC1, SH3KBP1, SNRNP70, SNRPB2, SNRPC, SNRPD1, SNRPN, SRP54, SRPRA, SSB, TMPO, TOP1, TRA2B, TRIM21, XRCC5, XRCC6, ZNF217, ZNF574, ZYX

Column: pone.0241189.s001.xlsx-Tabelle1-Gene_Symbol
Caption: receptors, chemokines, interferons and matrix metalloproteinases. The full list of antigens is provided in **S1 File**  Overview of measured antigens.(XLSX)  Click here for additional data file
Genes (43): AARS1, APOH, AQP4, CENPB, CENPC, CHD3, CHD4, CTSG, DBT, DLAT, DLST, ELANE, ENO1, EXOSC10, H2AC18, H2BC21, H4C1, HARS1, HNRNPA2B1, KARS1, LTF, LYZ, MPO, PRTN3, RO60, RPLP0, RPLP1, RPLP2, SNRNP70, SNRPA, SNRPB, SNRPB2, SNRPC, SNRPD1, SNRPD3, SNRPN, SRP54, SSB, TARS1, TOP1, TRIM21, XRCC5, XRCC6
